Paper: PMC10947329
Source: Rummagene, which extracts columns of genes from supplementary tables. Genes are given as human symbols even where the study used another organism, and not in the table's order.

Column: ANDR-11-1460-s001.xlsx-NC_TOP20-Gene_name
Genes (18): ACR, ACRBP, ANXA2, ATP5F1A, ATP5F1B, CFL1, CIMAP1A, CRISP2, EEF1A1, HSPA5, HSPA9, HSPD1, HSPE1, IL4I1, PRDX1, TXN, UBA52, VDAC1

Column: ANDR-11-1460-s001.xlsx-CAP_TOP20-Gene_name
Genes (16): ACR, ACRBP, CIMAP1A, CRISP2, H2BC11, H3-3A, HSPD1, HSPE1, IL4I1, MFGE8, PLCZ1, REG4, SPINK2, TXN, UBA52, ZPBP

Column: ANDR-11-1460-s001.xlsx-AR_TOP20-Gene_name
Genes (16): ACR, ACRBP, ATP5F1D, CALM3, CFL1, CRISP2, EEF1A1, H2BC11, H3-3A, HSPA5, HSPD1, HSPE1, IL4I1, PPIB, UBA52, VDAC1

Column: ANDR-11-1460-s001.xlsx-CRISP2_pull_down-Gene_name
Genes (250): ACAA2, ACADSB, ACADVL, ACAT1, ACLY, ACO2, ACR, ACRBP, ACSBG2, ACSL3, ACTL7A, ACTL9, ACTN4, ACTRT2, AIFM1, AK1, AK2, ALDH3A2, ALDH7A1, ALDH9A1, ALDOA, ALMS1, ANXA1, ANXA2, AP1B1, ARSA, ATP1A1, ATP5F1A, ATP5F1B, ATP5F1C, ATP5F1D, ATP5MF, ATP5PB, ATP5PD, ATP5PO, ATP6V1A, AUH, BAG2, BANF1, BASP1, CALM3, CALR, CANX, CAPZB, CCIN, CCT2, CCT3, CCT4, CCT5, CCT6A, CCT8, CDC42, CFAP20, CFL1, CIMAP1A, CISD1, CLTC, COX4I1, COX5A, COX6B2, COX6C, CPS1, CPT2, CRISP2, CRK, CS, CSNK2A1, CSNK2B, CTSD, CTSF, CYC1, CYCS, CYLC1, DDB1, DDX3X, DLD, DNAH17, DNAH7, DNAJA1, DNAJA4, DSG1, DSP, EEF1A1, EEF2, ENO1, ETFA, ETFB, ETFDH, EZR, FH, FHL1, FLNB, FTH1, FUNDC2, GALNS, GANAB, GARIN3, GARIN4, GGCT, GGH, GLB1L, GLUD1, GNAO1, GNB1, GNB2, GOT2, GPI, H2BC11, H3-3A, HADH, HADHA, HADHB, HEXA, HK1, HNRNPA1, HNRNPA2B1, HSDL2, HSP90AA1, HSP90AB1, HSP90B1, HSPA1L, HSPA5, HSPA8, HSPA9, HSPB1, HSPD1, HSPE1, IARS2, ICMT, IDH2, IDH3B, IL4I1, IMMT, IQCN, IQGAP1, KIF5A, LDHB, LDHC, LETMD1, LMNA, LMNB1, LONP1, LUZP2, LYZL4, MANF, MAOA, MDH2, MFGE8, NDUFA9, NDUFS1, NDUFS2, NDUFS5, NDUFS6, NFS1, NONO, NPEPPS, NUP93, OGDH, P4HB, PA2G4, PDHA1, PDIA3, PDXDC1, PDZD9, PEBP1, PEBP4, PFKM, PFN1, PGAM2, PGK2, PHB1, PITRM1, PKD2L2, PKM, PLBD1, PLCD4, PLCZ1, PPA2, PPEF1, PPIA, PPIB, PPP2R1A, PRDX1, PRDX5, PRKACA, PRKCSH, PSAP, PSMA1, PSMA5, PSMA7, RAB10, RAB2B, RAC1, RACK1, RAN, RAP1B, RDX, REG4, RPL18, RPL3, RPL7, RPLP0, RPLP2, RPS16, SAMM50, SDC2, SDHA, SEPTIN7, SERPINB12, SERPINH1, SLC25A1, SLC25A20, SLC25A3, SLC25A31, SLC25A6, SOD2, SPACA1, SPAM1, SPATA32, SPINK2, SPTAN1, SQOR, STIP1, SUCLG1, TCP1, TEX51, TGM1, TMED10, TOMM22, TPI1, TPM3, TPPP2, TSSK1B, TUBB4B, TUFM, TXN, UBA52, UQCRC2, UQCRQ, VAPA, VAPB, VCP, VDAC1, VDAC2, VDAC3, VIM, WDR1, YWHAB, ZPBP, ZPBP2

Column: ANDR-11-1460-s001.xlsx-Native_gels_150kDa-Gene_name
Genes (707): AAAS, AARS1, ABCB7, ABCE1, ABHD10, ABHD16A, ACAA2, ACAD10, ACAD9, ACADL, ACADM, ACADS, ACADSB, ACADVL, ACAT1, ACAT2, ACE, ACLY, ACO2, ACOT13, ACOT4, ACOT7, ACOT9, ACR, ACRBP, ACRV1, ACSBG2, ACSL1, ACSL3, ACSL5, ACSL6, ACSS1, ACTL7A, ACTL7B, ACTL9, ACTRT2, ACTRT3, ADAM2, ADAM20, ADAM32, ADGB, AGA, AGPAT2, AGPAT3, AGXT2, AIFM1, AK1, AK7, AKAP3, AKAP4, ALDH18A1, ALDH2, ALDH3A2, ALDH4A1, ALDH6A1, ALDH7A1, ALDH9A1, ALDOA, ALMS1, ANO10, ANO5, ANXA2, AP1B1, APOO, AQP7, ARF6, ARG2, ARMC10, ARMC12, ARMC3, ARRDC5, ARSA, ART3, ASL, ASRGL1, ATL1, ATL3, ATM, ATP1A1, ATP1B3, ATP2B4, ATP5F1A, ATP5F1B, ATP5F1C, ATP5F1D, ATP5F1E, ATP5ME, ATP5MF, ATP5MG, ATP5MK, ATP5PB, ATP5PD, ATP5PO, ATP6V1A, ATP6V1B2, ATP6V1E2, ATP6V1H, ATP8B3, AUH, BAG6, BLMH, BOLA3, BPIFA3, BRI3BP, BSG, BTBD16, CA2, CABCOCO1, CABYR, CALM3, CAMK4, CAND1, CAPN11, CAPZB, CARS2, CAST, CBR4, CCDC136, CCDC27, CCDC81, CCIN, CCT2, CCT3, CCT4, CCT5, CCT6A, CCT6B, CCT7, CCT8, CCT8L2, CD47, CD59, CD63, CDC50A, CEP76, CFAP20, CFAP206, CFAP45, CFAP52, CFAP70, CHDH, CHIT1, CIMAP1A, CIMAP1B, CIMIP2A, CISD1, CLPP, CLYBL, CMTM2, CNDP2, CNTRL, COASY, COQ6, COX4I1, COX5A, COX5B, COX6B2, COX6C, COX7A2L, COX7C, CPD, CPOX, CPS1, CPT1B, CPT2, CRAT, CRISP2, CRYZ, CS, CSE1L, CSNK1A1, CSNK1G1, CSNK1G2, CSNK2A1, CSNK2B, CTSD, CTSF, CUL2, CUL3, CUL4B, CUTC, CYB5B, CYB5R1, CYB5R3, CYC1, CYCS, CYLC1, D2HGDH, DCTN1, DCTN2, DDB1, DECR1, DGKA, DHDH, DHODH, DHRS4, DHRS7B, DLAT, DLD, DLST, DMAC2L, DNAH17, DNAH5, DNAH6, DNAH7, DNAI1, DNAI2, DNAI7, DNAJA3, DNAJA4, DNAJB13, DNAJC19, DNAJC5, DNAJC5G, DNALI1, DPP7, DPY19L2, DSG1, DSP, DYNLL1, DYNLL2, ECHS1, ECI2, EEF1A1, EEF1G, EEF2, EFR3A, ELSPBP1, ENO1, ENO3, ETFA, ETFB, ETFDH, ETHE1, FABP5, FAH, FAM162A, FAM3B, FARS2, FDXR, FER, FH, FHL1, FKBP4, FLAD1, FLNB, FUCA1, FUNDC2, GALNS, GANAB, GAPDHS, GARIN3, GARIN4, GARIN5B, GARS1, GATD3, GBA1, GCDH, GDE1, GDI2, GFM1, GFUS, GGH, GHITM, GLB1L, GLIPR1L1, GLIPR1L2, GLS, GLUD1, GLUL, GLYCTK, GML, GNS, GOT1, GOT1L1, GOT2, GPC2, GPD2, GPI, GPT, GPX4, GPX5, GRK3, GSK3A, GSK3B, GSR, GSS, GSTK1, GSTM3, GSTP1, H2BC11, HACE1, HADH, HADHA, HADHB, HAGH, HDDC2, HDHD5, HEXA, HIBADH, HINT3, HIP1, HK1, HMGCL, HPRT1, HSD17B10, HSD17B12, HSD17B8, HSDL2, HSP90AA1, HSP90AB1, HSPA1L, HSPA4, HSPA5, HSPA8, HSPA9, HSPD1, HSPE1, HTRA2, IARS2, IDE, IDH1, IDH2, IDH3A, IDH3B, IDH3G, IDI1, IGBP1, IL4I1, IMMT, IQCN, IQGAP2, ISYNA1, IVD, IZUMO1, IZUMO2, IZUMO3, IZUMO4, KARS1, KIF9, KLHL10, L2HGDH, LAMP1, LANCL1, LCN12, LDHA, LDHB, LDHC, LETM1, LETM2, LETMD1, LHPP, LIPE, LMNA, LONP1, LRRD1, LRRIQ4, LTA4H, LTF, LUZP2, LY6K, LYPD4, LYPLA1, LYRM4, LYZL4, LZTFL1, MAN2C1, MAOA, MAOB, MAP1B, MAT2A, MCAT, MCCC1, MCCC2, MCU, MDH1, MDH1B, MDH2, ME2, MFGE8, MICOS13, MIF, MLYCD, MMAA, MMAB, MMEL1, MMUT, MPC1L, MPC2, MPDU1, MRM1, MROH2B, MS4A14, MS4A5, MT-ATP8, MT-CO2, MTX1, NADK2, NAGA, NAXD, NCSTN, NDC1, NDUFA10, NDUFA11, NDUFA12, NDUFA13, NDUFA2, NDUFA5, NDUFA6, NDUFA8, NDUFA9, NDUFAF7, NDUFB4, NDUFC2, NDUFS1, NDUFS2, NDUFS3, NDUFS4, NDUFS5, NDUFS6, NDUFS7, NDUFS8, NDUFV1, NDUFV2, NDUFV3, NFS1, NIPSNAP1, NIPSNAP2, NIT1, NLN, NME1, NME2, NME4, NME8, NPEPPS, NPTN, NQO2, NRDC, NUDT18, NUP155, NUP188, NUP205, NUP54, NUP93, OAT, ODAD2, ODAD4, ODF2, OGDH, OGDHL, OSBP2, OXCT1, OXSM, OXSR1, PACRG, PAM, PAM16, PARK7, PARL, PARS2, PC, PCCA, PCK2, PCMT1, PCYOX1, PDHA1, PDHB, PDK1, PDP1, PDPR, PDXDC1, PDZD9, PEBP1, PEBP4, PEPD, PFDN1, PFDN2, PFDN5, PFDN6, PFKFB2, PFKM, PGAM2, PGAM5, PGD, PGK1, PGK2, PGM1, PGP, PI4K2A, PITPNA, PITRM1, PKD2L2, PKM, PLBD1, PLBD2, PLCD4, PLCZ1, PLK4, PLPP1, PMPCA, PNPLA7, PNPLA8, POC1A, POC5, PPA2, PPEF1, PPP1CC, PPP1R7, PPP2R1A, PPP2R5A, PPP2R5C, PPP3CA, PRCP, PRDX5, PRDX6, PRKACA, PRKAR1A, PRKAR1B, PRKAR2A, PRMT5, PRSS21, PRSS54, PSMA1, PSMD1, PSMD2, PSMD3, PSMD4, PTCHD3, PTPA, PTRH2, PURA, PYGL, QDPR, QRICH2, RAB10, RAB14, RAB2A, RAB2B, RANBP17, RDX, RELCH, REXO2, RGS22, RMDN1, RNPEP, ROPN1, RPIA, RSPH1, RSPH6A, RSPH9, SAMM50, SARS2, SAXO1, SCCPDH, SCO2, SDHA, SDHB, SDHC, SDHD, SDR39U1, SEPHS1, SEPTIN10, SEPTIN12, SEPTIN3, SEPTIN7, SERHL2, SERPINB12, SERPINB6, SH3GLB1, SIRT5, SLC16A1, SLC17A5, SLC22A14, SLC25A1, SLC25A10, SLC25A11, SLC25A12, SLC25A13, SLC25A19, SLC25A20, SLC25A22, SLC25A25, SLC25A3, SLC25A31, SLC25A32, SLC25A35, SLC25A4, SLC25A5, SLC25A6, SLC26A8, SLC2A3, SLC2A5, SLC37A4, SLC3A2, SLC44A5, SLC45A2, SLC9B1, SLCO6A1, SLFNL1, SMPD4, SNAP23, SOD2, SOD3, SORT1, SPA17, SPACA1, SPACA3, SPACA4, SPACA9, SPAG6, SPAM1, SPATA18, SPATA20, SPATA31D1, SPATA31F3, SPATA32, SPATC1, SPESP1, SPG7, SPINK2, SPPL2A, SPR, SQOR, SRSF4, SSBP1, ST13, STUB1, STX2, STXBP2, STYXL1, SUCLA2, SUCLG1, SUCLG2, SYPL1, TALDO1, TAMM41, TCP1, TERB1, TEX101, TEX29, TEX51, TGM1, THNSL1, THOP1, TIMCC, TIMM44, TIMM50, TKFC, TMEM126A, TMEM177, TMEM190, TMEM202, TMEM209, TMEM268, TMEM65, TMPRSS2, TNFAIP2, TPI1, TPM3, TPPP2, TSC22D4, TSFM, TSPAN8, TSSK1B, TSSK2, TSSK4, TUBB4B, TUFM, TXN, TXNDC2, TXNDC8, TXNRD1, TXNRD2, TXNRD3, UBA1, UBA52, UBE4A, UBR4, UBXN11, UGP2, UQCR10, UQCRC1, UQCRC2, UQCRFS1, UQCRQ, USP5, USP7, VAPA, VAPB, VAT1, VBP1, VCP, VKORC1L1, VPS13A, VRK3, VWA8, WDR1, WDR64, WWP2, XPNPEP1, XPNPEP3, XPO1, XPO7, YWHAZ, ZAN, ZPBP, ZPBP2

Column: ANDR-11-1460-s001.xlsx-Common_proteins_TOP_12-Gene_name
Genes (9): ACR, ACRBP, CRISP2, H2BC11, HSPD1, HSPE1, IL4I1, SPINK2, UBA52
